Paper: PMC5346742
Source: Rummagene, which extracts columns of genes from supplementary tables. Genes are given as human symbols even where the study used another organism, and not in the table's order.

Column: oncotarget-07-79637-s004.xlsx-down-regulated-Gene_symbolsymbol
Caption: via NFKB pathway and in PI3K or mTOR signaling were also enriched (Supplementary Tables S3–**S5**)
Genes (47): AEN BATF CACNA2D3 CCDC102A COA7 COL16A1 COLEC12 DIO2 E2F2 EBF1 EMILIN2 FGD3 FLRT3 FRAS1 GPATCH4 HAVCR2 HDC HOXA5 HOXC6 ICOS IL18RAP ITK JADE2 KRT80 LMO2 MUC1 P2RY11 P2RY8 PCDH18 PLA2G4A PRKCH PTPN22 RAB3IL1 RGS18 SEMA4D SHOC1 SLAMF8 SLC12A8 SUV39H1 TMPRSS11D TOGARAM2 TRIM51 TRPM8 TSEN2 TSKU ZBED2 ZNF689

Column: oncotarget-07-79637-s004.xlsx-up-regulated_genes-GENE_SYMBOL
Caption: via NFKB pathway and in PI3K or mTOR signaling were also enriched (Supplementary Tables S3–**S5**)
Genes (44): CSRNP2 DHRS2 EGR1 FAM89B FOS GADD45B GPX4 H1-10 H1-2 H2AC18 H2AC19 H2AC20 H2AC21 H2AC25 H2AC6 H2AJ H2AX H2BC11 H2BC12 H2BC21 H2BC5 H3C4 ID1 IER3 IER5L IRF7 JUNB MARCKSL1 MIDN MKNK2 MT2A NEU1 NFKBIZ NXF1 PNPLA2 SERTAD1 SOCS3 TM7SF2 TOB1 TUBB2A TUBB3 TUBB4B WDR47 ZFP36
